Paper: PMC12051277 (part 7 of 7)
Source: Rummagene, which extracts columns of genes from supplementary tables. Genes are given as human symbols even where the study used another organism, and not in the table's order.

Column: 12943_2025_2320_MOESM6_ESM.xlsx-S5_04_Venn-DEPs-Unnamed_42
Genes (1051): VPS16, RPL4, SIGMAR1, FAM120A, ZBTB21, NUP155, DDX46, AASDHPPT, AFG2A, DYNC1H1, LCP1, PIP4K2B, BAP1, NOL11, ELAVL2, ACAT2, SAE1, SNX6, ACTN4, CYP20A1, RBM4B, BZW2, DARS2, FAM91A1, RSL1D1, CDC27, CKAP5, DHX9, ANXA6, NFKBIA, SLC16A3, AMDHD2, LYAR, SPOUT1, RPUSD2, SLC25A10, CCDC6, SPIRE1, PRPS1, STRAP, DPYSL3, PA2G4, SMAP2, HAT1, LRRC47, TOMM70, SBDS, TRMT61A, RO60, BUB1B, RBM33, HSP90AB1, SORD, GMPPA, IMPDH2, PFN2, CHMP7, CHID1, PRUNE1, STEAP3, PPP1CA, HSPA5, KPNA1, NDUFAF7, ATL3, PRDX4, PHB2, PSMA4, DHRS7, STAG2, NUDC, RAB7A, SQOR, TBC1D15, ZMYM2, HECTD1, TPX2, RBM14, ZC3H15, PI4KA, NUP210, SKIC3, SLC25A22, VPS29, MINDY3, FNDC3B, KRT13, RIOX2, ERGIC2, PI4KB, DNM1, AGK, PPAN, STAT2, CAPN2, VPS53, MAN1A2, ABCF2, SLC25A11, OSBPL11, SNTB2, TFIP11, EIF3I, TRMT5, SWAP70, NSUN2, NOMO1, VDAC3, MON2, COG3, REEP3, PGM2L1, CHAC2, AP1G1, EIF4A3, VMA12, HSD17B4, VAMP7, DCAF7, PLOD3, TPRG1L, CTPS1, ANKRD30B, UBE2C, H3-4, SUZ12, GNA11, WARS1, CALCOCO1, KIF3B, ANKRD13A, DDX47, IFT25, CCT4, CARM1, ITGA5, NKRF, PREPL, HEATR6, LRPPRC, SMCHD1, ACOT9, GTPBP4, RAP2A, HNRNPR, GPN1, TBL3, PSMD13, UHRF1, GART, TMX2, ACY1, TBC1D5, GRB2, POP1, NSD3, TXNRD1, BUD23, CCT7, TBL1XR1, VCP, PNPT1, CLIP1, DCPH1, PCNA, ACACA, TACO1, USO1, APEH, NF1, MTHFD1L, RPL18A, DSCC1, NONO, PUF60, PRDX3, NCLN, RPS9, XPO7, ARID2, NFIB, PGAM5, WDR48, NELFB, EIF2B2, ATG16L1, CHD1L, GLYR1, TARS2, KARS1, HACD2, EIF3D, PTBP3, TSR1, HSPA6, IPO7, OSBPL10, LIMK1, TBCB, SRP72, COPG2, WDHD1, MAGED1, PRPF19, TBC1D23, EIF2D, NUCLEOLIN, LMO7, TMED10, FASTKD4, NFKB1, CDKN3, ALDH4A1, NEDD1, ADAR, DDOST, PLEKHA5, TUBA4A, RABGAP1, PYGL, TNS3, SEC14L2, ATP13A1, MSN, PITRM1, COPS6, PHLDB3, FDPS, KIFBP, IFIT2, KIF2C, NAT10, RPL11, CLPTM1L, TRIP12, HSPA9, GPS1, NDUFS2, NUF2, PFKFB2, AP3M1, MDH1, RPL8, HOOK2, ZFP91, PRXL2C, PRADC1, OTUD6B, CMTR1, ELAVL1, KRR1, GNL2, DNM1L, COL6A2, MAP1S, ADK, NDUFV1, UBE2T, MRPL37, DCTN5, STT3A, YWHAQ, BIRC6, DDX6, CCDC137, AGL, PSMC2, EHD4, DDX56, MPG, RAVER1, DLAT, SMARCD1, PSMC5, FASN, DNPEP, NXF1, UBR7, POLDIP2, MOGS, TARS1, THOC3, ERLIN2, FUT8, DLGAP5, CYP51A1, AURKB, SERPINB1, TTC28, IDH3G, ILF2, TRIM25, PSMB5, ACTR1A, CLTC, VDAC2, GMPS, NIPSNAP3A, GNB2, PSMG3, L3HYPDH, RFC4, CYB5R3, NCOA5, UGP2, ANKMY2, DDX3X, SLC25A12, TCP1, RNF213, LARP7, IRF2BP1, ASF1B, COG5, USP47, DHCR24, EIF4G1, WDR26, NARS1, UQCRC1, BUB3, MAPRE2, G6PD, PUM3, EPS8L2, MYO5A, STK39, CPSF1, LUC7L2, XIAP, SLC39A14, R3HCC1L, CRYZ, P4HA1, FAM3A, PRKDC, PITPNB, ME2, ABHD6, ACBD3, LDHA, KIFC1, NSDHL, FNTB, CSK, UMPS, ASAP2, VMP1, ILKAP, CAPZA2, USP14, PAM, ABCF3, BTAF1, AK5, DLG1, QRSL1, DDX42, COMMD7, PLEC, NDC80, ALB, MKRN2, EGLN1, CLPX, MGAT2, CCNB2, NRBP1, RALGAPB, CCAR2, DDB1, FLNB, GOT1, PPP6C, PANK2, MRTO4, ARFGAP2, RPL7A, PFKM, UNG, PPP2R5E, SH2D4A, NAA15, TMX1, MTA2, USP5, CAB39, QTRT1, TOR1A, PHKA1, SEC61A1, DHRS4, OLA1, XRCC5, GSN, ARHGAP5, TRAP1, MTRR, ELP4, PDIA3, SERPINB8, DDX5, UEVLD, SRP68, RUVBL1, NECAP1, GDAP1, CSNK1E, PRDX1, FHOD1, HNRNPH2, RTN3, POLD3, TNPO1, GCN1, NPEPPS, AIFM1, PSMD1, VDAC1, PSAT1, CDK2, B4GALT5, TMED7, NUP133, PTPN1, NQO1, RFC5, NDUFS1, PSMB1, MACROH2A1, FAHD2A, CPOX, SF3A2, CTDSPL2, SPATS2L, COPZ1, IDH2, RBM25, OGA, EPRS1, CKAP2L, ORC3, HM13, FHIP2A, UBA1, DDX17, KTN1, PRPF3, FLNA, CAP1, ITSN1, HSD17B12, NLE1, MCM3, KIF11, DNAAF5, PTPN11, SMS, AHCYL1, POFUT2, PSMG2, PPP5C, WDR1, PES1, DECR1, TK1, RELA, SRPRA, UTP18, NARS2, UTP4, NMRAL1, HNRNPA1, PSMA3, FAF1, LRATD2, CUL3, XPO1, PPP4R3B, CAMKK2, PANK4, VAT1, OPA1, LTA4H, ACSS2, PSMD8, LNPEP, EXD2, ZC3HAV1, PABPC1, YES1, LDHB, SUGT1, ELAC2, PHLDB2, HMGCS1, MAD1L1, TMEM209, CTPS2, TMEM70, HARS1, TPMT, ITPK1, CRYZL1, MVD, LYPLAL1, LRIF1, DDX51, PARP1, TUBAL3, PM20D2, PEX1, ALDH9A1, PKP4, AP2M1, TIAL1, CCT8, KPNB1, STAT1, ROCK2, PEPD, DHX30, CCT6A, RPS14, CIAO1, OGT, STK17A, EIF5B, ATP6V0D1, MMP14, ITCH, GANAB, PSMD2, ATL2, MUL1, ACAP2, EXOSC4, GCC1, GCDH, AGPAT3, PPP1CC, NUDT5, UGDH, APPL1, OGDH, AIDA, CDK5, LANCL1, UBAC1, RRP1B, SEC22B, PCYOX1, NOC4L, RPS27, HLCS, TIMMDC1, FLNC, CYB5R1, STARD9, TRMT6, OGFOD3, RACGAP1, NUP214, CAMK1, RRM2, DARS1, PDE12, DLST, UBA6, NF2, PRKAG1, ARL8B, CMSS1, CGAS, CSTF1, ANXA5, HSPA14, APOB, DNAAF10, DAP3, PPP2R5D, AGAP3, SH3PXD2B, EXOSC7, RPS3, THUMPD3, EIF2S1, TUFM, TMEM165, ZW10, GTF2I, GSPT1, UQCRFS1, ARHGAP1, MTHFD1, AHCY, CCT5, AQR, A2M, GSK3A, QPCTL, GALNT2, UQCRC2, NIFK, NCEH1, DDX24, HYOU1, TGM2, TP53I3, MOV10, CAND1, POGZ, CAPN1, ATIC, DIS3, ANXA2, ETFB, RPS7, GBE1, CORO1C, ATP5F1C, ACTR1B, IGF2R, FARSB, NUP205, PPP2R2A, CEP97, STT3B, EIF4A1, SSR4, PKM, NCAPG, UTP15, WDFY1, KIF5B, ALG9, GOPC, CD47, PUM1, TRIT1, ISOC1, PSMB6, DICER1, IMPDH1, RACK1, GC, WDR82, SRM, DDX19A, ACO2, RHEB, POLR2B, AARS1, FKBPL, QTRT2, PTPRK, SHMT1, TIPRL, SPTAN1, PLCG2, MAD2L1, ARF4, GOT2, SEPTIN2, PSMD11, NUSAP1, CSNK2A1, ALDH7A1, RPL27A, TRIM47, MEX3C, RECQL, EFL1, UFD1, EIF3L, PRR11, MAP2K3, TNPO2, PRDX2, NUP107, CHIA, GTF3C5, YARS2, DYNC1LI2, GLB1, LONP1, CKAP2, SPDL1, VPS35, RUVBL2, CUL4B, GSS, MARK2, ANXA3, PDIA4, RPL36A, FSCN1, INTS7, RAB12, HADH, MACROH2A2, HBS1L, NUP93, PLRG1, TRAM1, TOM1L1, ZMPSTE24, TATDN1, SEC24C, PLCG1, TAF5, POLD1, LAS1L, SERPINE1, POLR2C, DHX16, TRIP13, USP7, WDR43, PSMA6, NSF, SPTBN1, MCAT, IMMT, PPFIBP1, EHHADH, ASL, MDH2, CORO1B, WDR5, GNL3L, COPB2, CCNK, PSMD6, PSMD3, RPS16, PSMC1, ADD1, EXOC2, POLR3C, MAP9, DDB2, VARS1, AP3S1, GMPPB, RPF2, CNDP2, COPG1, ARCN1, HDLBP, SLC23A3, EIF2AK2, DOCK7, RPS6KB1, PSMC4, TWF2, RCL1, CSRP2, GAPVD1, CCT3, KIF2A, RDX, LACTB2, LMNB1, HSP90B1, ESYT1, ETFDH, DCAF13, PTBP1, ITFG1, LANCL2, SAMM50, SND1, ZC3H11A, TYMS, CSNK2A2, TTC27, METTL16, RNH1, MTCH2, GABARAPL2, SUCLA2, HTRA1, PTPN23, RAB10, CWF19L1, ACADVL, NUDCD1, GET4, EXOC4, STK24, PLXNB2, PPP1R7, PSMB7, ANXA4, FMR1, MNAT1, PPP4R3A, KCTD12, FTO, PSMC6, SORT1, RAB3GAP1, GCLC, RPS13, SART3, TUBGCP2, PRKCI, EXOSC10, RHOG, COPA, IARS2, GLRX3, PRKACA, NUP85, RAB14, TASOR, MKI67, COL6A1, LGALS8, ARHGEF7, SON, FADS2, KANK2, SACM1L, DNAJA1, MTPAP, TKTL2, CUL1, CLPB, KRT18, PGM1, ALDH1A3, EIF2B1, ATG7, POR, HAUS3, DYNC1LI1, NAA25, SMAD3, ARPC2, ATG4B, KATNA1, FHL1, MAP2K6, MAT2A, WAPL, EEF1G, RPL6, PSMA7, TAX1BP1, LIN9, YARS1, RAB18, RALA, TMED2, ATP1A1, PURA, RAC1, UNC119B, MAN1B1, DNM3, USP19, EIF4G2, MAP2K2, SCML2, BZW1, XPNPEP3, DDX39A, DPYSL2, EIF4G3, BAIAP2L1, DDX39B, TES, RAB1B, RPIA, TKT, PCYT2, SKIC8, DCK, MPRIP, MAP2K4, SUCLG2, NMI, RPL7, AVL9, FLII, TLN1, RBBP7, MCM5, GNAS, GNL3, COG4, SLC39A7, P4HB, IFIT1, BAG5, MAP4K5, SUPV3L1, CCDC22, EML4, UBE2K, GPI, RALY, SEPTIN11, TXNL1, HSPA4, EHBP1L1, MYBBP1A, DRG2, C1QTNF3, AACS, ACAT1, SGPL1, PRKAR1A, SENP3, ATP6V1A, PAFAH1B1, SNRNP200, ACADM, RAB2A, LAP3, TBCD, NGLY1, PDP1, PDCD6IP, MBOAT7, PSMG1, STOML2, GSK3B, HADHB, SMAD5, HADHA, EXOC3, AIMP2, BCKDHA, MYOF, FKBP5, TONSL, PGM3, PPP1R8, UCHL5, POLR3E, AURKA, EIF2B3, KIF1A, PPIE, SERPINC1, PARVB, CCDC154, VWA8, KPNA2, GHITM, EPHX1, GPHN, KYAT3, PABPC4, MAEA, ITIH2, LIMS1, TCERG1, CPNE3, CASP3, SLC25A5, PDHB, IFT74, RAB4A, CIP2A, TMEM38B, DDX54, MRI1, SEC24A, EEF2, ACTL6A, UAP1, PALLD, OSBP, MIB1, CPSF3, AKT1, PELO, RPN1, SLC1A5, LETM1, HNRNPL, AHSA1, RTCA, NVL, MYDGF, HSPH1, EXOC8, SLC12A2, RPS8, UGGT1, CDC25C, MYO1B, MAF1, TADA1, PHB1, TOP1, SRGAP2, IQGAP1, DSTN, PTK7, PSME4, MAPK14, PPP4R1, POLR1A, BCL2L12, SERPINB6, EZR, DLD, GTPBP3, TSPO, BIRC2, FKBP8, RAP1A, RDH11, UBE4B, CDK1, TIMM44, RPL36AL, EEF1A2, ALG13, ERAP1, SEPTIN10, HK1, APMAP, PGM5, GNAI2, OSGEP, METTL2B, HSPA8, APOOL, HSP90AA1, SEC24D, PRIM1, EXOC1, FKBP4, MRPS15, IGF2BP3, EXOSC9, NCAPH, POLA1, SEC23B, SLC25A13, RANBP2, OAS3, LMNA, CPNE1, XXYLT1

Column: 12943_2025_2320_MOESM6_ESM.xlsx-S5_04_Venn-DEPs-Unnamed_44
Genes (1054): QRSL1, RAB3GAP1, TNS3, CHD1L, TBL1XR1, PSME4, QTRT1, KIF2C, CHIA, CIAO1, TRIT1, PRKACA, HSD17B12, APPL1, SIGMAR1, MRTO4, POLDIP2, LCP1, WDR48, NFIB, ERGIC2, BCKDHA, OSBPL10, ME2, DNAAF10, SKIC3, ACAP2, COMMD7, PRPS1, DDB2, KRT13, HM13, SART3, MIB1, KTN1, CCT6A, COPG2, STK17A, EML4, CASP3, NAA15, GNL3L, TBCB, SNRNP200, CPSF3, MTHFD1, TIPRL, SERPINB1, RELA, NUDCD1, SERPINE1, AASDHPPT, BCL2L12, CHMP7, UQCRC1, FAM120A, USP14, YWHAQ, TAX1BP1, EXD2, LIMS1, ALDH9A1, TTC28, XXYLT1, UBA1, RFC4, TUBA4A, MAEA, OTUD6B, RFC5, TMED2, FAF1, LANCL2, EZR, NDUFS1, PSMC6, KRT18, THOC3, CTPS1, KIF1A, TARS2, NOMO1, PDIA4, RUVBL1, ARPC2, ZBTB21, NSF, METTL2B, TTC27, GSPT1, OSBPL11, SSR4, MYOF, RPS16, OGFOD3, CDK5, ADD1, RPL4, TMED10, PPAN, GALNT2, SLC12A2, RPS27, RAC1, SUCLG2, CHID1, HSP90B1, NARS1, STK24, FHIP2A, NCEH1, CIP2A, PTK7, PRDX3, TUBGCP2, NPEPPS, SQOR, AGAP3, RABGAP1, OAS3, MAP9, HSP90AB1, SMCHD1, UNC119B, PSAT1, IGF2BP3, TP53I3, ETFDH, MYO5A, PRR11, ASF1B, CCT7, ISOC1, LIMK1, RALA, STAG2, ARHGEF7, FTO, PKP4, UBE2C, LDHA, NRBP1, COG3, GCN1, MAP2K3, EXOSC7, CRYZL1, PFKM, RNF213, TRIP12, PGM3, SH2D4A, PARVB, WDR5, TRIM47, AIDA, PSMA3, FLNB, HSPA6, VMP1, GAPVD1, DLGAP5, MAD1L1, CSTF1, PCNA, HSPA8, NUP107, PRUNE1, EIF5B, ACO2, OGDH, GPN1, PURA, ATL2, HECTD1, MRPL37, SRP72, FKBP4, DSCC1, PSMD8, APMAP, PRKCI, ELP4, DSTN, FAHD2A, PGM1, EEF2, MKI67, DCAF13, AVL9, FLNC, NUP155, OSBP, PIP4K2B, DHCR24, PTPN11, MMP14, RPL36AL, L3HYPDH, TRAM1, EPS8L2, FKBP5, LAP3, LONP1, PPP5C, TNPO2, DNM1L, COL6A2, BIRC2, DNAJA1, CKAP2L, SHMT1, ANKRD13A, LYPLAL1, SAE1, UGDH, CALCOCO1, ZMYM2, SERPINB6, ITIH2, COG4, EIF4A3, CCDC6, MTRR, BMP8A, TMEM165, SERPINB8, ALDH4A1, GHITM, EXOSC10, EHD4, PRADC1, RAB4A, PANK4, EIF3D, HSD17B4, PNPT1, PABPC4, UTP18, LNPEP, NUP210, PPP1R7, SLC25A12, FHL1, HAUS3, PA2G4, MYO1B, GART, STT3B, IMMT, GLB1, MCM3, SRGAP2, ATIC, PLEC, LGALS8, BZW2, SLC1A5, TGM2, MARK2, RPIA, GMPPB, RAB18, ALG9, LMNB1, EXOSC4, EIF2S1, PPP2R5D, ITCH, BUD23, MON2, STT3A, CSNK2A1, TRMT61A, PITRM1, NUP205, TBC1D15, RPS9, CUL1, VDAC3, SH3PXD2B, PUM3, ITPK1, PEPD, TBC1D23, USP5, EXOC3, SLC25A5, TK1, QTRT2, PPP4R3A, NSDHL, DDX47, BZW1, LARP7, SPTAN1, NSUN2, NEDD1, SPIRE1, EIF3I, CYP20A1, GNA11, EXOC1, SNTB2, DIS3, HNRNPL, EXOC2, RAVER1, TPRG1L, POLR2B, RACGAP1, P4HB, UTP4, COPB2, KIF3B, AFG2A, PSMA6, MPRIP, CPSF1, MAP2K6, DYNC1LI1, TASOR, LANCL1, PLCG1, TCP1, NUP133, PUM1, PRKAG1, IARS2, EHHADH, NELFB, RUVBL2, CLPB, PPP4R1, FLNA, MYBBP1A, TOP1, ACACA, XPNPEP3, APOB, ESYT1, FAM91A1, RBM14, MAP1S, MAN1A2, DDX3X, TMX1, SLC23A3, IRF2BP1, YARS1, GPS1, NLE1, RDX, REEP3, FDPS, WARS1, TMX2, SEC22B, PRPF3, DYNC1H1, MNAT1, DDX56, PLOD3, RPL11, CWF19L1, POR, ADAR, HMGCS1, DCK, PSMD6, HK1, NXF1, MOGS, C1QTNF3, PSMA4, SND1, PRDX4, MRPS15, ADK, GCDH, TSR1, CDK2, NMI, PABPC1, FKBPL, EIF2B2, SEC14L2, SERPINC1, NMRAL1, GSN, PEX1, MAF1, DOCK7, TMEM209, TRIM25, TATDN1, GLYR1, CLIP1, NDUFAF7, LETM1, CDC25C, ARHGAP5, COPZ1, PAM, CCNK, ATP6V0D1, ATP13A1, POLA1, OGT, PSMD2, FKBP8, COPS6, EIF2B1, NKRF, RPL7, SUGT1, SLC25A11, HSPA14, MOV10, CCNB2, VWA8, PRDX1, CYB5R1, PDHB, CSK, PHB1, DDOST, MINDY3, PTBP1, PM20D2, MAP2K4, IMPDH1, MCAT, FNDC3B, HBS1L, UBR7, PPP1CC, RAB2A, SENP3, PHLDB3, DDX42, SLC25A10, PTPRK, NUDC, IQGAP1, PSMD11, RPUSD2, LAS1L, IDH3G, IFT74, TIAL1, FARSB, METTL16, TLN1, RBM25, UHRF1, NUDT5, CSRP2, LMO7, DHX30, DNPEP, VPS16, DDX5, EIF4G3, CPNE3, A2M, SPOUT1, PPFIBP1, HADH, FLII, COL6A1, MVD, GTF2I, OGA, GTPBP3, SNX6, AK5, ATG7, ORC3, CTDSPL2, SLC25A22, RPS14, GSK3B, HADHB, POLR1A, DNM3, PSMD1, ITFG1, NECAP1, WDR1, STRAP, HOOK2, ZC3H15, CYB5R3, CCDC154, IMPDH2, PPP4R3B, KATNA1, EGLN1, ANKMY2, KIF2A, EXOSC9, CKAP5, UTP15, GPHN, COG5, NDC80, PLEKHA5, ASL, MBOAT7, DDX17, AHCY, AP2M1, AP1G1, USP19, NF1, RPS13, SBDS, NOL11, CLTC, HNRNPH2, ANXA2, COPA, RBBP7, GLRX3, RAP2A, DRG2, DICER1, USP7, AACS, PI4KA, PSMB5, KRR1, SPTBN1, RHOG, DHX9, ELAC2, B4GALT5, DPYSL3, GPI, KPNA1, PRKDC, CAPZA2, HLCS, ZW10, FSCN1, SMARCD1, KIFC1, SLC16A3, AHCYL1, OSGEP, PSMB7, SEC24C, RTN3, DLD, FAM3A, POLR2C, DDX39B, BIRC6, SLC39A14, BUB1B, AGK, EIF4G1, TFIP11, NCAPH, ACADM, ANXA5, NUP85, HADHA, NIPSNAP3A, RPS7, BAP1, RPL36A, TPMT, MDH2, ATG4B, MAN1B1, PALLD, EIF3L, CAPN1, ABCF3, ALB, HYOU1, ILF2, PPP1R8, HAT1, DARS1, RPL18A, LRRC47, KPNA2, ZC3HAV1, GSS, PSMD3, SLC39A7, BAG5, FNTB, EPHX1, PFN2, HSPH1, DDX51, KANK2, TCERG1, NARS2, DDX24, IFIT2, SGPL1, MTA2, CLPX, RHEB, TMEM38B, PSMB6, ARFGAP2, HSPA9, POLD1, PPP1CA, CLPTM1L, RAB12, DYNC1LI2, AIFM1, CAND1, MAPRE2, RBM4B, MPG, NUSAP1, TBC1D5, PELO, KIF5B, OPA1, RIOX2, WAPL, NUCLEOLIN, RPS6KB1, TBL3, UAP1, NCOA5, OLA1, AGPAT3, R3HCC1L, KIF11, RPN1, CAP1, DHX16, NONO, GCLC, VCP, RCL1, DLAT, SEC24A, PRXL2C, POLR3E, ACBD3, INTS7, AQR, ERLIN2, EXOC4, TADA1, ACY1, ACTR1A, LUC7L2, BUB3, NF2, IDH2, CAB39, GOPC, DDB1, TIMMDC1, RBM33, STAT2, GNL3, RO60, STARD9, CKAP2, DCAF7, EEF1G, TAF5, PPP2R2A, SRPRA, SKIC8, PRIM1, MSN, DNAAF5, RPL8, SON, CAMKK2, CSNK2A2, RNH1, DLG1, YES1, HDLBP, RDH11, EPRS1, HARS1, SORD, MYDGF, AP3M1, ZMPSTE24, TRIP13, CNDP2, RPL27A, VAMP7, TNPO1, BAIAP2L1, PPP2R5E, UBE2T, ATP1A1, AP3S1, WDR26, PFKFB2, EEF1A2, P4HA1, CUL4B, DNM1, ANXA6, VDAC1, HTRA1, RANBP2, ANXA4, VMA12, ITSN1, TRAP1, APOOL, HSPA4, FADS2, XPO7, SACM1L, ZC3H11A, UBAC1, TWF2, CDKN3, FUT8, SRM, STK39, SUZ12, COPG1, AURKB, NDUFV1, PSMG3, RRM2, PDE12, ACOT9, PSMA7, WDR82, AKT1, ACAT1, NIFK, HACD2, GSK3A, NUP214, DLST, PLXNB2, CPNE1, SEC61A1, NAA25, MCM5, ARL8B, PGAM5, CCDC22, PHB2, NQO1, PCYT2, PDCD6IP, ACADVL, TUBAL3, PSMC2, PREPL, LRPPRC, ACTL6A, KPNB1, GMPS, SEPTIN2, CDC27, CCT3, TARS1, CYP51A1, CORO1C, GDAP1, PRPF19, MDH1, MACROH2A1, CMTR1, VPS35, MKRN2, EFL1, CTPS2, TOR1A, RACK1, PSMB1, GOT2, DHRS7, PGM5, PLCG2, TPX2, USO1, LACTB2, ETFB, LIN9, NCLN, VAT1, XPO1, STEAP3, DECR1, SEPTIN10, PRDX2, ACTN4, DARS2, SPDL1, TYMS, DDX46, SLC25A13, NDUFS2, CCDC137, XIAP, PITPNB, MACROH2A2, ACTR1B, MTHFD1L, VARS1, GET4, MUL1, TONSL, TOM1L1, PSMG2, CCAR2, SORT1, SMAD3, TRMT5, CARM1, AARS1, SWAP70, RPL6, TOMM70, CRYZ, CHAC2, AHSA1, PHLDB2, UMPS, HNRNPA1, FMR1, LDHB, DDX54, ROCK2, SF3A2, TXNRD1, DHRS4, RALY, ZFP91, DDX6, CEP97, CCT8, RAB10, GANAB, TKT, ARID2, RPF2, ACAT2, GNAS, XRCC5, MGAT2, CPOX, ATP5F1C, NGLY1, SUCLA2, GC, TKTL2, ABCF2, AMDHD2, KARS1, TUFM, PTPN1, TMED7, MAD2L1, PGM2L1, CUL3, DCTN5, TSPO, PANK2, SMS, PARP1, GTPBP4, SEC24D, POLD3, AURKA, UQCRFS1, PPP6C, LTA4H, NSD3, UGP2, POGZ, TXNL1, G6PD, DDX39A, ACSS2, CGAS, SUPV3L1, CAPN2, ARCN1, RALGAPB, PSMC1, PRKAR1A, FASN, MRI1, MAT2A, ATL3, H3-4, WDFY1, MTPAP, PTPN23, NUP93, ERAP1, HSPA1A, RAB7A, SAMM50, NUF2, NAT10, LRATD2, HSP90AA1, ASAP2, NCAPG, PTBP3, PCYOX1, MAP4K5, UGGT1, GBE1, GNB2, RAP1A, MAGED1, CD47, RECQL, IFIT1, ITGA5, POFUT2, VDAC2, HSPA5, PDIA3, PSMC4, PES1, VPS53, GRB2, PUF60, MTCH2, ALDH7A1, UCHL5, EIF2B3, TIMM44, ARHGAP1, IPO7, ALG13, AIMP2, IFT25, MEX3C, GTF3C5, POP1, LMNA, UBE4B, IGF2R, KYAT3, THUMPD3, STAT1, CMSS1, RPS3, GNAI2, LRIF1, CCT4, TRMT6, SRP68, UEVLD, UBE2K, KIFBP, ANKRD30B, RSL1D1, NVL, CORO1B, GCC1, UNG, TES, SEPTIN11, RTCA, HNRNPR, RRP1B, TACO1, CAMK1, PPIE, PKM, SEC23B, RPS8, QPCTL, USP47, MAP2K2, WDR43, UQCRC2, FASTKD4, EEF1A1, EIF2AK2, STOML2, PDP1, APEH, GOT1, DPYSL2, ELAVL1, CSNK1E, PI4KB, RAB14, FHOD1, ILKAP, ARF4, LYAR, RAB1B, ELAVL2, ALDH1A3, CDK1, NOC4L, DDX19A, NFKB1, GABARAPL2, BTAF1, GNL2, UBA6, CCT5, RPL7A, WDHD1, MAPK14, POLR3C, HEATR6, PSMG1, PSMD13, EHBP1L1, EIF2D, DAP3, SCML2, PSMC5, ATP6V1A, SPATS2L, DCPH1, SMAP2, TBCD, ABHD6, EXOC8, VPS29, ATG16L1, PYGL, YARS2, EIF4A1, AGL, PLRG1, EIF4G2, PAFAH1B1, ANXA3, NFKBIA, TMEM70, PHKA1, UFD1, KCTD12, SMAD5, GMPPA
